Paper: PMC2442602
Source: Rummagene, which extracts columns of genes from supplementary tables. Genes are given as human symbols even where the study used another organism, and not in the table's order.

Column: 1471-2148-8-177.nxml--Medaka_ortholog
Caption: The larger zebrafish NITR gene cluster on chromosome 7 is adjacent to the map4k2l, men**1**  Evidence for conserved synteny between NITR gene clustersHTATIP2PRMT3SLC6A5NITR clusterMAP4K2MEN1Q6IEI5_ORYLATSPAN6CHRNB3 (2 of 2)ITGA6FGFRL1 (2 of 2)CSTF2XKR3
Genes (9): TSPAN6, MAP4K2, SLC6A5, HTATIP2, XKR3, CSTF2, PRMT3, ITGA6, MEN1
